Paper: PMC8290884
Gene lists read by software from the paper's tables and supplementary files (Rummagene). Names were converted to human gene symbols, whatever the organism studied; row order is not kept.

Column: fmolb-08-676187.nxml--Protein
Caption: dissociates from MAM causing mitochondrial fragmentation and decreased contacts between mitochondria and the ER (**Table 3**)  Proteins related to disturbed mitochondrial Ca2+ handlingAβAFG3L2α-SynFrataxinGDAP1Decreased contacts between mitochondria and ERHTTMFN2MICU1MIRO1PresenilinTDP-43VAPB
Genes (8): AFG3L2, GDAP1, HTT, MFN2, MICU1, RHOT1, TARDBP, VAPB
